Gene lists read by software from the paper's tables and supplementary files (Rummagene). Names were converted to human gene symbols, whatever the organism studied; row order is not kept.

Genes (37): ALG5, ARIH2, ATAD2, ATP6AP2, CALR, CCDC174, COPS7B, CPE, CTTNBP2, DPYD, FZD6, GOLGA8O, GOLGA8Q, GPBP1, KMT5A, KRABD4, LUC7L, MED12, NBEAL1, NPIPA7, NUFIP1, OGN, PIGG, PPM1B, PTH, SLTM, SPDYE16, SSBP3, ST13, TCHP, TMBIM6, UBAP1, YTHDC2, ZNF33A, ZNF552, ZNF605, ZNF674
Column: jcm-08-00297.nxml--Expression

Genes (6): CASR, FGFR1, FGFR2, KL, PTH, VDR
Column: jcm-08-00297.nxml--Gene

Paper: PMC6463127
